Paper: PMC6900395
Source: Rummagene, which extracts columns of genes from supplementary tables. Genes are given as human symbols even where the study used another organism, and not in the table's order.

Column: MGG3-7-e1015.nxml--Gene
Caption: with FNMTC is illustrated in Figure 1. After we conducted bioinformatics analyses, we identified **2**  Twenty‐eight pivotal genes with nonsynonymous mutations in the present family with FNMTCAK2ALDH9A1ANO7C5orf49C9orf129CAV2CEP162CYS1KANK1KRTAP10‐12KRTAP10‐9MUC4NUS1PCDHA8PIK3CBPKD1L1PTPRFRHBDD2RHCESFTPCSH3TC2SORBS3SPAG11BSZT2TMPRSS13TTC22VLDLRZDHHC11
Genes (25): SPAG11B, TTC22, SFTPC, NUS1, MUC4, RHBDD2, PIK3CB, PTPRF, CYS1, RHCE, ANO7, SH3TC2, TMPRSS13, ZDHHC11, CFAP90, SORBS3, VLDLR, PKD1L1, AK2, SZT2, CAV2, KANK1, CEP162, ALDH9A1, PCDHA8
